Paper: PMC11905720
Source: Rummagene, which extracts columns of genes from supplementary tables. Genes are given as human symbols even where the study used another organism, and not in the table's order.

Column: 13052_2025_1910_MOESM4_ESM.xlsx-Sheet1-Unnamed_1
Genes (178): NTN4 ADAMTS8 C1orf226 DNAI3 SLC24A3 APOC1 RUNX1 POLR1H CRACD CCSER1 DNAH17 WDR27 ZKSCAN1 VSIR STC1 GCLC RBFOX1 PTPRG GAS7 ABLIM1 ADARB1 CORO2B ADGRV1 POM121L2 SLC35F2 GKN1 GABBR2 PTPRT C2CD4D NCOR1 FABP6 KCNH8 NEXN DRC3 GADL1 OR10G2 FSHR ZSCAN5A ASTN2 GEMIN6 PCCA FAM171A1 MTPN FBN3 PRKG1 SCN7A ARMC3 SORCS2 CRELD1 SHISA9 DESI2 ASB7 ELAVL4 PF4V1 DSCAM ADAM29 GPR39 SARM1 VTN IL17RC ELAC2 SYT1 AJAP1 PLCH2 CACNA1C PGAM5 BPIFB4 IL1RAP ADAMTSL1 SEZ6L RNASE11 EPCAM IL2RA ATPAF2 CD86 ST3GAL4 NAV1 ESRRG PTPRE PES1 SEBOX GLDN IL6R PPIL3 GPR37L1 CENPE NOS1AP PTPN3 PALM2AKAP2 VMA12 LANCL2 ABCA4 RELN NOL8 VAV3 FLT1 ARHGAP29 VSIG10 FNDC1 IL15RA ARHGAP8 SEMA6A AKAP13 GPR26 NBAS SSUH2 CLSTN2 PRR5-ARHGAP8 ZNF266 NRXN3 MYO1F POU2F1 MYO5C CSMD1 MAST4 KCNQ1 CPXM1 PHACTR1 ARHGAP44 CX3CL1 MORN1 COL25A1 RNF186 GRIK1 CDH23 TEX9 COX7B2 XIRP2 APOE PGCKA1 VGLL4 HS6ST1 ZCCHC7 CCDC178 UMAD1 PXMP2 IARS1 SEMA5A CX3CR1 GNAQ KLRD1 XCR1 CREB5 FANCM ROBO2 SYNE1 PHF14 TOM1L2 PTPRS LINS1 HEPHL1 SYCP2L PLB1 LSP1 RBPMS CAMKMT RAI1 CNTNAP2 ARHGAP18 MED27 HECW2 SPATA46 ACOXL SLCO1B1 SSTR5 PHGDH SDAD1 RTEL1 FRMD1 NGF DIAPH3 ADGRL2 NLGN1 SMAD9 MB CA5A CCL14 RYR2

Column: 13052_2025_1910_MOESM4_ESM.xlsx-Sheet1-Unnamed_2
Genes (204): GALNT18 ARHGAP40 PIK3R1 CCL8 FANCD2OS UST POU3F3 LPIN1 ADAR BRK1 NBEA TNFRSF18 ARID1A ABCA5 KIAA0319 FBH1 SORCS2 VTCN1 XPO7 SATB1 CRYM HSF2BP C1QBP WWP2 CCDC61 OCA2 CORO2B SSUH2 GNA14 TAFA5 IFNL2 MCM7 KEAP1 PLEKHA5 RAP1GAP SAMD12 SAMD14 CENPE PAX5 NTNG1 CARHSP1 RFX2 IL5RA KIF6 SSTR5 KALRN SLC4A10 SERPINA1 PTPRD ULK4 FRMD6 PTH2R SLC25A23 TECTA RGMA DNAH5 BMP6 AMN1 DOCK9 NR5A2 KCNIP1 FOXN3 LMNB2 EDAR TRA2B TWIST1 ELFN2 SGCD SFXN5 OR2A5 NTRK3 EEF2K RBMS3 ARSD GAS2L3 ZNF341 NPHP4 AKNAD1 RND3 HS3ST3B1 TMC6 CXCL9 PIGX TBC1D5 TTC9 HPSE ATPAF2 DHX33 SLC1A5 OPCML IRAK2 KCNAB2 MAGI2 ST6GAL1 CCSAP CRB3 CCR3 PTPRG PITPNB SCIMP RFX8 ACTRT2 RUNX1 PRKG1 PSMF1 PPP2R2A RASSF6 SNX31 FTO SCRT2 ADGRL2 ZIC1 DRC3 MALRD1 CDC16 SH3GLB1 AQP1 ITIH5 ZNF536 SYK ZYX MBNL2 UNC5B ADCY2 CDH10 CCDC141 DNAH11 SPATA13 TNFRSF4 SS18 MTMR2 NRROS ROBO2 REEP1 ADCY7 POU2AF1 KRABD1 LSAMP RGS6 SLC35F2 CD27 ANKH CACNA1I TMEM131L SGSM1 SLC22A16 SYCP2L SMOC2 CTBP2 MSRA LHFPL6 TOM1L2 SPHKAP RBFOX1 NOTCH4 POP4 PDK2 AGAP1 PRICKLE1 AXIN1 LOXL2 SLCO1B1 MED6 PADI1 PPP2R5D HRH3 FZD6 TNFAIP8 SH3RF3 SIGLEC10 ADAMTS17 UGP2 TRPM3 MASP1 ARHGEF10L MINDY4 CADPS MYO18B PTPRM ACKR2 COX19 IGF2BP1 LRP1B IL7R EXO1 TMEM74B AEN CNTN5 CYP8B1 IGFBP3 DOCK1 FKRP COPS6 G2E3 NFIB DOCK4 PDE1C STK32B RARG ACSBG2 BACE2 CCL23 LRRC4C APBB1IP

Column: 13052_2025_1910_MOESM4_ESM.xlsx-Sheet1-Unnamed_3; 13052_2025_1910_MOESM4_ESM.xlsx-Sheet2-Schizo
Genes (221): SGCZ DIAPH3 KCNQ1 TMCC3 NALF1 ATG7 LRRK1 GFI1B LILRA4 MACROD2 MARK2 FRMD4A MYO3B ENSA HLA-DOB MYLK UNC13A CYBA OSBPL2 SLC41A3 GPD1L HOATZ CACNA2D1 SZRD1 ZNF320 INVS PHACTR3 COG5 AMPD3 IL2 ABLIM1 DLGAP1 SLC6A2 SAMD5 CHRM3 TP53 RHCG FTO WDFY4 TLL1 NCOR2 CRELD1 PARVA NAV1 SLC27A6 TNIP3 IL2RA MCTP2 MGAT5B HERC3 KLHL29 CACNG4 FYN ONECUT3 MBOAT1 PDIA4 COL5A1 FRY CNTNAP2 SLC8A2 HLA-DRB1 SLC15A1 MANSC4 SYCP2L C4orf50 CCL15 RBFOX3 ARHGAP8 KANK1 IGSF11 S100A8 GRID1 PALM2AKAP2 RBM33 HEPHL1 CAMKMT IL17RC RTEL1 NELL1 B4GALT1 PLB1 ADGRL3 ZNF385B ANGPTL4 LRRC8B COL11A1 SEL1L2 ABCC4 ENOX1 CETN1 PRRC2C SGCD NCOA2 ZNF688 TPK1 ABCA6 ADCY2 CCL14 HDAC9 DNMBP SOX6 TMEM182 PCDH9 BORCS7 CAB39 DOT1L ADAM29 TARBP1 KIAA1217 NCS1 ART1 UBALD2 CSMD1 CENPC TUT7 WNT9A CCNJL ADAMTSL3 CNTN5 SUFU FLT4 VSIG10 SPSB1 IL18RAP HBS1L FABP6 CHST8 NPHP4 GALNTL6 DLG4 RGS6 AFF1 GOLM1 SCML4 TAP2 ZNF785 NOTCH4 ERC1 INPP5D MVD VAT1L EYA4 OSBPL5 VPS50 TMEM132B PAQR5 IARS1 RPS27L MSI2 RAB44 SLC9A2 TTLL2 ADGRF1 TTC1 INTS6 MAGI2 PKD2 LIFR ACACB NOL8 CYB561D1 SIRPB2 LSAMP ZNF341 POM121L2 U2SURP CHRDL2 DCAF12 HECW1 HLA-DQB3 ADD1 CIBAR2 PTGIS SETDB1 PLXNA2 OR7A5 PPARG CHRNA5 ATXN1 TSPAN15 PRR5-ARHGAP8 NRXN3 BZW2 PHACTR1 FHIT LEPR ALOX15B TAGLN2 ABCA5 NECTIN1 CERS2 ST7 RUNX1 ITIH5 IL1R1 SLC2A12 AKAP13 POU3F3 CALN1 AMIGO1 ZFPM2 APBB1IP IL38 IGSF9 GRIN2B LZTS1 GABBR2 MALRD1 NPAS3 CPNE4 CLTCL1 CYP21A2 PTK7 DSCAM FBXW8 GRIN2A LRP1B TUSC3 SH3TC1 ARID2 C2

Column: 13052_2025_1910_MOESM4_ESM.xlsx-Sheet1-Unnamed_4; 13052_2025_1910_MOESM4_ESM.xlsx-Sheet2-SLE
Genes (210): MRAP LIPH PDE3A MACROD2 NELFE CFH C4B_2 PRRC2A RBMS3 C4A FRMD4A PCDH15 CAPRIN1 IL17RB STK32B SLC35F3 GRM7 RHBDL3 ARHGAP18 CALN1 IRF5 DENND2B SMG7 ROBO2 SAMD13 BNIP2 SGK2 ZNF184 HHLA2 SLC17A8 NETO1 GPR26 HLA-DQA1 OSBPL11 TMEM108 IL15RA CEP41 PRDM16 ZNF135 KCNJ16 AFAP1 MAGI1 KLHL36 SERPINA1 CLEC16A TTC12 ANKRD42 PEMT WDR27 HDAC4 LRCH3 C4B RPL27A PTPN2 DCBLD2 EPHB2 CSMD1 TGFBR3L ATXN1 RYR2 GPX1 ATF6B OR12D3 ZKSCAN1 ATP9A WHR1 RNASE12 AFF1 PSMB7 CDH13 PCNX2 FRAS1 DGKB SLC17A3 ARVCF ECE1 PRPF31 HLA-DQB3 GABBR2 ADAMTSL3 PTPRM COMT ARB2A JAZF1 KSR2 TIMM44 FBH1 DSC1 SPATA13 BFSP2 TNIP1 COL4A2 SMOC2 FKBPL TP53 LONRF1 INPP5F DNAJC18 ANO2 ABCB5 OR5V1 RBFOX3 DAB2IP HLA-DQB1 SLC35D2 DCLK1 DENND2D GLRA1 IL36R PBX1 KIAA0319 ANK2 GRN DNAH9 COL23A1 PTPRD SNAPC2 SPSB1 APOBR STAT4 SIK3 CTSB OR14I1 DNAH14 PMAIP1 KALRN CREB3L2 SKIC2 RFTN1 PRMT8 HLA-DRB1 ATP1A2 SFXN5 KIFC3 C4orf50 TENM3 NMNAT2 LRP1B SYCP2L DLGAP1 IL27 COL26A1 MYBPC1 SMARCA2 PID1 CTXN1 IGHMBP2 PPP2R5C TRA2B FYN CLEC2A C2 ZNFX1 EPSTI1 AP3M1 LIMCH1 SLC7A11 GTF2IRD1 FAM171A2 SLC39A11 DYNC2H1 MCF2L2 ZNF579 PLEKHO2 ANXA10 KLHL3 CEPT1 PPARA CFB CNR1 GCLC RBFOX1 HECW2 CCHCR1 THSD4 CDH23 DPP6 FYTTD1 SLC35F2 ZHX2 HMGB1 PRKN POM121L2 TIMD4 FZD6 SUMO3 CHRDL2 PCSK7 PLXDC2 GSDMB RNASE11 ACSF3 CRELD1 DCAF12 TBX1 PRMT7 ASTN1 FHIT PLXNA2 PLPPR1 PAM SLC35F1 SESN1 MASP1 RUNX1 FSTL5 CCDC93 ERCC1 RBM17 CYP21A2

Column: 13052_2025_1910_MOESM4_ESM.xlsx-Sheet1-Unnamed_5; 13052_2025_1910_MOESM4_ESM.xlsx-Sheet2-RA
Genes (283): FYB2 LAIR2 PCSK2 DYNC1I2 RGS7 MT1X ST3GAL4 FSIP1 PPP2R2C PAX5 KCNH8 ICMT NKAIN3 RAPGEF4 PRKAG2 TTC28 SLFN14 NPR3 TGFBI HBS1L RUNX1 PTPRT GIMD1 JAKMIP3 PRKN CDC16 H2AC8 SEBOX TSHZ3 ADAM29 LYRM4 PHKG2 CFB CFAP119 RYR2 GALNT10 APOBEC3G LY6G6F TENM2 SORBS1 SH2B3 TSBP1 NLGN1 GFPT2 RBM33 KCNN3 DOT1L VSIG10 SLC22A25 HLA-DQA1 DCLK1 HOXC6 UBAP2 SLC7A11 SESN3 RCL1 STUM CDH12 ROBO1 SKIC2 KCNN2 SH3GL1 GRM7 EML1 STAT4 TPD52L1 DHX33 EDARADD LSM2 CFDP1 BEST1 MTCL1 CCDC88C LRIG1 ZNRF3 ERBB4 LY6G6D PRRC2A CDH9 RAP1GAP LILRB1 C4B_2 DDX60 NPM2 EPHB6 DLGAP1 NAALADL2 ZKSCAN8 RAPGEF5 HGF IL31RA ASPSCR1 SHISA9 KCNAB1 LSAMP PLAGL1 LILRB4 EHBP1L1 KCNK13 WSCD2 KIRREL3 PLXNA2 RAB18 IL1R2 MYO15A PSMB7 TARBP1 SNAPC2 CCDC158 GXYLT2 PNPLA1 TOX2 SEC11A CREB5 KIFAP3 HLA-DMB FGF12 HLA-DOB BCAR1 GPR26 STPG4 ITSN1 AJAP1 DLX2 SSH1 ZNF614 VTN VMA12 BMP8A SARM1 SPTLC2 DGKH FTH1 TGFBR3L HLA-DOA PTPRM NLRP12 SLC25A23 LILRA1 CAST ADGRE2 WDR27 GLB1L2 PLEC VARS1 SEMA4D IL6R NRG3 GRIN2A HS3ST3B1 PI4K2B KAT6A GPD1L CSGALNACT1 ZAN SCML4 FBLIM1 ARAP1 CRB3 ANKRD55 HLA-DRB1 VSTM4 PPP1R18 MAGI2 PPCDC SH2D4B ITPR3 IL23R CNTN6 HDAC9 C1QBP RPH3A SHANK2 C4B HCN2 RNF40 ANKRD22 FRMD1 FMNL1 KCNQ5 LILRB2 NANOS3 HPS3 EPHB2 CDYL FRMD4A TNFSF12 ADAMTSL1 SLC22A10 SLC6A12 TXNRD2 NELFE COL24A1 RBM17 LRRC4C POLRMT CTNNA2 NRP2 DOCK1 WHR1 QTGAL PTPN2 DCAF17 TPST2 TEX36 PPFIBP2 HLA-DPB1 PTPN22 HLA-DQB1 LILRA2 LARS2 CRIM1 SLC29A3 CTXN1 SH2D3A SLC39A11 TIMM44 SHE LCA5 MTUS1 ASIC2 RGS12 MICA UQCC2 ATXN2 FRMD3 FGGY JAKMIP1 CAPZB SLIT3 DNAH17 RXFP1 CARMIL1 NCAM2 AKAP12 SPAG6 QKI IL18R1 RAI14 CYP21A2 PTPRD CTDSP1 LIPI FAS METTL8 CPAMD8 PPP4R2 AMPH LHFPL6 C4A PKD1L2 GPC6 CEP135 ARHGAP24 CPNE4 ARL15 TAP2 ANKLE2 SEC14L6 XPO7 RYR3 RHBDL3 INO80D EGFR TUB ABHD16A PLCG2 DGKB DPP6 CX3CL1 PTPRG TNFSF12-TNFSF13 DSCAML1 LMX1A CCZ1 STPG2 LIPF ADAMTS3 HOXC9 TTC7A HLA-DQB3 ERAP1 MCTP2

Column: 13052_2025_1910_MOESM4_ESM.xlsx-Sheet1-Unnamed_6
Genes (325): PTPRD ILDR1 RPUSD4 COL11A1 EIF2B5 IL27RA LCA5 LILRA4 ANO1 PGS1 PRTFDC1 C4B_2 TCF7L2 PSORS1C1 RARB AOAH MICB ABO NLRP2 CLN8 TXNDC8 KCNB2 NIP7 LCE3B CMYA5 ANO2 PPP1R18 STC1 SAP18 ABCA6 PTPN22 PRR5-ARHGAP8 PSMB8 ZNF135 TSPAN15 CD226 KLHL29 SETD7 PAQR5 DAOA KCTD20 TNFRSF1A TMEM163 SLC26A9 HLA-DQB1 KCND3 TRIM9 AKAP12 ZNF184 GPLD1 GAN HLA-DQA1 NPAS3 SLC1A5 FANCD2 PRKG1 ADCY2 FANCD2OS IL7R VARS1 PSMB9 LSM2 ASTN1 DNAJC10 ATG10 PTPRE C4A ZSCAN23 PNMA2 PRKCA PIGX PTPN2 LDB3 PTPRS CFB MDGA2 ZNF391 GSDMB FAM168A LBP SYNJ2BP PES1 MACROD2 FUT2 ZCCHC7 SGCD CDH3 ANKRD27 HLA-DPB1 CLEC16A SFTA2 GAK BARX2 DOCK1 PEAR1 HSDL1 MAPK6 NCOR1 TNFAIP8 DDR2 LVRN EHMT2 OR2B2 ZBTB12 AIRE STARD13 SPSB1 DNAAF1 HLA-DOB KCNH3 BRD10 MAPK14 TAFA5 CABIN1 BCAR1 SPIB ADARB2 KAZN INS-IGF2 HEYL SERPINA1 SHISA6 PSMF1 TAF15 CLSTN2 COG8 PLG DIAPH3 HLA-DRB1 TAP2 TBC1D5 CDX1 AKR1D1 LILRB1 HMGCR ZKSCAN8 VTCN1 KEAP1 IL15RA PEX7 HLA-DQA2 TTLL11 TTPAL IL36R PLEKHG6 TTC27 HNF1A MYH9 TNFRSF11B FKRP COL23A1 TH NALF1 PPARGC1B EPHA6 PALM2AKAP2 PRDM16 SLIT1 TSBP1 AGTRAP TRIM31 LILRA3 PSORS1C2 VSIG10 PDE4A ARHGAP8 CALN1 HLA-DRA NFKBIL1 LHFPL6 ARHGEF3 GLRA1 CIBAR2 WDR53 PPARD OR5V1 HLA-DMB THRB CCDC170 SULF2 EPHB2 HDAC9 IGFBP6 EPHB6 ATP11B CBX2 POM121L2 ITK PSD3 CCR3 POLR1H DPYSL2 CUX2 RAB5B MLN LPAR5 TMIGD2 EVI5 LAIR2 GLRA3 CTRB1 COMMD10 OPN4 FBXO45 WHR1 STPG2 ZNF473 HFE RELN PTGFRN ATXN2 CEP68 SLC8A1 BTN2A1 CNTN4 LSP1 SCGN TEX101 TNXB IL2RA ASTN2 GRIP1 LCE3A KIAA0319 PLPPR5 IGF2BP1 TRAPPC9 CD274 AGPAT5 HLA-DQB3 GLDN TMED6 FANCE ESR2 DCDC2 SHD ZNF175 RTF1 IMMP2L INS OR1D2 MICA CCL23 HLA-DPA1 LGI4 LRRN3 STAB2 CAP2 IFIH1 PRKCQ GALT CARMIL1 RBMS3 TAP1 DYNC2H1 ORMDL3 HSPA1L LRRC31 TJP1 PCDH15 TPRX2 MANSC4 CYP21A2 SLC28A1 DYSF KCNMA1 SGK2 SETX ETV7 STK10 SLC37A3 SH3TC2 C4B IL11RA OR52B2 CTLA4 SOAT2 RBM17 DXO TMEM74B ATP6V1G2 DOCK8 WDR49 SYNE2 OR12D3 TARBP1 PRRC2A C2 CNTNAP2 NFASC SH2B3 UBASH3B DNAJC5 DTD1 PLB1 TSC22D2 MBOAT1 NELFE SKIC2 ZBTB7C PDIA5 UBASH3A RIMBP2 FGF12 MACO1 RNF144A NOTCH4 NRROS SYNJ2BP-COX16 SORBS2 TXNDC5 FMNL2 RNASE10 COLEC10 IGFBP3 TJP2 SATB1 SLC38A8 SYN3 LRP1B LILRA5 IGFBP7 CRX ANKRD34C DLGAP1

Column: 13052_2025_1910_MOESM4_ESM.xlsx-Sheet1-Unnamed_8; 13052_2025_1910_MOESM4_ESM.xlsx-Sheet2-SchizoTWAS
Genes (39): SACK1H FAM53C VPS29 CNTN4 MGAT3 CEP170 AS3MT ADGRB1 TRIM38 MAPK3 MTRFR ACTR5 CUL3 FES PPP1R14B IMMP2L PCCB ANKRD44 CLCN3 PPP1R13B IK PCNX1 MAP7D1 SLCO4C1 CHRNA5 ELAC2 NAGA ATG13 DCP1B CRELD2 KIAA0319 LGSN HSPD1 THOC7 GID4 ERCC8 AKT3 SDCCAG8 CACNA2D4

Column: 13052_2025_1910_MOESM4_ESM.xlsx-Sheet1-Unnamed_9; 13052_2025_1910_MOESM4_ESM.xlsx-Sheet2-SLETWAS
Genes (25): TMEM80 MFSD6 ICAM5 HRAS TSPAN33 NAB1 PXK ITGAD CCDC116 BCL7C BLTP3A ICAM3 ATP6V1F DOT1L BANK1 FAM167A SLC15A4 APIP HSD3B7 TAF11 IKZF3 BLK ITGAM IRF5 CD44

Column: 13052_2025_1910_MOESM4_ESM.xlsx-Sheet1-Unnamed_10; 13052_2025_1910_MOESM4_ESM.xlsx-Sheet2-RATWAS
Genes (17): MMEL1 ALDH2 IRF5 ANKRD55 PUS10 TRAF6 AFF3 PHTF1 ARID5B PTPN2 DRC5 INPP5B PAM MKRN2 PTPN22 SYNGR1 DCLRE1B
